Paper: PMC10826415
Source: Rummagene, which extracts columns of genes from supplementary tables. Genes are given as human symbols even where the study used another organism, and not in the table's order.

Column: Table_2.xlsx-Supplementary_Table_2-Unnamed_4
Genes (43): CEP128, VDAC1, RASGRP1, TG, SASH1, PDE8B, TLR3, SH2B3, IRF7, MAN2A1, C1QTNF6, CLNK, PDE10A, TNFRSF14, RNASET2, ITGB3, SYN2, POLR1C, FLT3, NTNG1, SESN1, STAT4, RAB5C, TPO, IL2RA, CD247, NEK6, TYK2, NTRK1, NFATC1, C12orf42, CTLA4, PHTF1, HLA-DPB1, SPATA13, BACH2, ARID5B, MACIR, NOD2, UBAC2, VAV3, PLGRKT, EDARADD
